Gene lists read by software from the paper's tables and supplementary files (Rummagene). Names were converted to human gene symbols, whatever the organism studied; row order is not kept.

Genes (310): TDG, FANCA, TMEFF2, ETS1, PECAM1, BCR, PTCH2, SEMA3F, TRIP6, FES, ABL2, MMP14, SLC22A3, MST1R, ATP10A, ASB4, PDGFRB, CXCL9, AGTR1, MLLT6, MATK, DDR1, RBL2, LYN, TM7SF3, ST6GAL1, ERG, B3GALT5, VIM, AREG, MYLK, SFTPD, CDH17, BCAM, THBS1, RYK, FRZB, MAPK10, CPA4, PPAT, LCN2, SFTPA1, GABRG3, FZD7, JAK3, TAL1, EPHX1, TNFSF10, COL1A2, MET, HGF, TIMP3, PTGS1, HSD17B12, MMP3, RIPK3, ZNF264, THY1, TGFB1, LRRK1, GSTM2, SRC, GALR1, ASCL2, TP73, FLI1, EIF2AK2, TGFB2, HLA-DRA, MOS, IMPACT, ARHGAP9, NTRK3, NRAS, ABCB4, SLC67A1, CTSL, CD2, HIC1, IHH, MSH2, NOTCH3, MMP2, PRDM2, ERBB4, TFDP1, ADAMTS12, TUBB3, SIN3B, EPHA2, ALK, DSG1, IGFBP5, IL1RN, IFNGR1, GAS7, E2F3, PTPRO, TGFBI, SNCG, PSCA, PLAUR, SEMA3A, APC, FGF6, NKX3-1, ERBB2, CAVIN3, SEMA3C, RASSF1, APBA1, FER, SEPTIN9, HTR2A, BCL2L2, PPP2R1B, FGF12, PADI4, CD9, PDX1, S100A2, NBL1, SOX17, LOX, MME, EDN1, ERCC1, CDH13, PAX6, WNT2B, PGF, TBX1, NGF, XRCC2, CHFR, RAP1A, FGF9, ID1, DLK1, ACVR1B, EPO, CHI3L2, SFRP1, HFE, SIRPA, HLA-DPA1, PARP1, CTNNA1, SERPINE1, PLAU, DNAJC15, HS3ST2, BDNF, WNT8B, STAT5A, COL1A1, GPX1, HPN, MAPK4, JUNB, LMTK1, DSP, PODXL, ZMYND10, C4B, FGF3, ENC1, IGF2R, CHD2, MEST, INS, MMP7, NUCLEOLIN, PROM1, HOXA11, RET, ACVR1C, SOD3, CSF1R, CDKN2B, EFNA1, MYOD1, TFF1, SERPINA5, SEMA3B, PDGFB, SLIT2, MLF1, DES, SEPTIN5, FN1, FABP3, NTSR1, PLAT, IRF7, TJP1, DSC2, RUNX1T1, ERCC3, TMEFF1, WNT2, MUSK, DAPK1, DAB2IP, PLXDC1, GDF10, GLI3, TMPRSS4, PDGFA, IGF1, HLA-DOB, SERPINB2, APP, MMP8, LTA, EPHB1, TNFSF8, CLDN4, IGFBP3, SPI1, CD1A, LIF, GABRB3, CDK2, SCGB3A1, PI3, PTEN, PHLDA2, HLA-DQA2, HCK, HDAC9, HTR1B, KLK11, WNT1, P2RX7, RAB32, IL6, GFI1, CDH11, EPHA5, TJP2, ADCYAP1, SHH, ETS2, ISL1, TRIM29, GNG7, CSF3, KLK10, MT1A, PENK, FZD9, PMP22, ONECUT2, SYK, DMP1, MMP1, IL10, JAG1, MKRN3, PTGS2, IGFBP1, ABCC5, NQO1, CAV1, FGF7, CALCA, GPATCH3, MMP9, FOLR1, ACVR1, ZIM3, GSTP1, PCDH1, AFF3, CASP6, AXL, RARA, TRDMT1, FLT1, VAMP8, GNMT, THBS2, TNK1, GPX3, ACTG2, OSM, EVI2A, IRAK3, AGXT, GUCY2D, SLC14A1, FGF2, TNFRSF10C, PYCARD, MECOM, F2R, PGR, HOXA5, ABO, POMC, AIM2, ITGA6, IGFBP6, TGFB3, NPY, GP1BB, TSC2, ABCC2, RUNX3
Column: pgen.1001043.s005.xls-Sheet1-Unnamed_1
Caption: grade, size, hormone receptor, and triple negative status (loci with Q<0.05) are given in **Table S3**  Tumor size, grade, hormone receptor, and ERBB2 status are highly associated with CpG methylation in breast carcinoma (n = 162).(0.12 MB XLS)  Click here for additional data file

Paper: PMC2912395
